Source: Rummagene, which extracts columns of genes from supplementary tables. Genes are given as human symbols even where the study used another organism, and not in the table's order.

Genes (1402): AAK1, AARS1, ABCF2, ABI2, ABRAXAS2, ABT1, ACACA, ACAP1, ACBD5, ACIN1, ACTB, ACTL6A, ACTN4, ACTR1A, ADD3, ADNP, ADRM1, AFDN, AFF1, AFF4, AFTPH, AGO1, AGO2, AGRN, AHCY, AHCYL1, AHNAK, AIFM1, AIMP1, AIMP2, AIP, AKAP11, AKAP13, AKAP8, AKAP8L, AKT1S1, ALB, ALDH18A1, ALKBH8, ALYREF, AMOTL2, AMPD2, ANAPC1, ANAPC7, ANKHD1, ANKRD11, ANKRD17, ANKRD50, ANKS1A, ANKS4B, ANP32A, ANP32B, ANP32E, AP3B1, AP3D1, AP3M1, AP3S1, AP3S2, APBA3, APLP2, APP, ARCN1, ARHGAP12, ARHGAP23, ARHGAP27, ARHGAP32, ARHGEF1, ARHGEF11, ARHGEF2, ARHGEF5, ARHGEF7, ARID1A, ARID1B, ARID3A, ARID4B, ARIH1, ARIH2, ARK2N, ARL14EP, ARL6IP4, ARPC1B, ARPC2, ARPC4, ARPC5L, ARVCF, ASCC1, ASCC2, ASCC3, ASPH, ASPSCR1, ATAD3A, ATAD3B, ATF7IP, ATG3, ATRX, ATXN2L, AURKAIP1, BABAM1, BABAM2, BAG2, BCKDHA, BCL7B, BCLAF1, BCR, BEND3, BGN, BIRC6, BLOC1S1, BLOC1S2, BLOC1S3, BLOC1S4, BLOC1S5, BLTP3A, BMP2K, BMS1, BOP1, BPTF, BRD2, BRD3, BRIX1, BSDC1, BUD23, BYSL, C11orf98, C12orf57, C19orf53, C1QBP, C8orf33, CA9, CAD, CALCOCO1, CALR, CALU, CANX, CAPN2, CAPRIN1, CAPS, CAPZA1, CAPZA2, CAPZB, CARD9, CASC3, CAVIN1, CBLL1, CBX1, CBX3, CBX5, CCAR1, CCAR2, CCDC124, CCDC47, CCDC6, CCDC82, CCDC86, CCDC9, CCNL1, CCNL2, CCNT1, CCT2, CCT3, CCT4, CCT5, CCT6A, CCT7, CCT8, CD2BP2, CD44, CDC26, CDC27, CDC34, CDC37, CDC42BPB, CDC42EP4, CDC73, CDH1, CDK11B, CDK2AP1, CDK9, CDYL, CENPB, CENPE, CERT1, CFDP1, CFL1, CGN, CHAMP1, CHCHD1, CHD1, CHD2, CHD3, CHD4, CHD8, CHERP, CHLSN, CHRAC1, CHTF18, CHTOP, CIAO1, CIAO2A, CIAO2B, CKAP4, CLASRP, CLIP1, CLNS1A, CLSPN, CLTA, CLTB, CLTC, CNOT12, COLGALT1, COPA, COPB1, COPB2, COPE, COPG1, COPG2, COPRS, COPS3, COPS4, COPS7B, COPZ1, CORO1B, COX4I1, COX5A, COX5B, COX6B1, COX7A2L, CPSF2, CPSF3, CSDE1, CSN1S1, CSN2, CSN3, CSNK2A1, CSNK2A2, CSNK2B, CTDP1, CTNNA1, CTNNB1, CTNNBL1, CTNND1, CTR9, CTSD, CTSZ, CTTN, CTTNBP2NL, CUL4A, CWC15, CWC22, CWC27, CYC1, CYFIP1, DAP, DAP3, DARS1, DAXX, DBN1, DBNDD2, DBNL, DCAF1, DCAF16, DCTN1, DCTN2, DCTN3, DCTN4, DCTN5, DCTN6, DDA1, DDOST, DDX10, DDX17, DDX18, DDX21, DDX23, DDX24, DDX27, DDX28, DDX3X, DDX42, DDX46, DDX47, DDX50, DDX52, DDX54, DDX56, DEK, DENND4C, DERL1, DHX15, DHX30, DHX38, DHX9, DKC1, DNAAF10, DNAJB11, DNAJC21, DNTTIP2, DPF2, DPY30, DR1, DRAP1, DRG2, DTNBP1, DUS2, DUSP12, EAF1, EBNA1BP2, EDC4, EDRF1, EED, EEF1A1, EEF1A2, EEF1B2, EEF1D, EEF1E1, EEF1G, EEF2, EEF2K, EFTUD2, EHMT1, EHMT2, EIF1AD, EIF2B2, EIF2B3, EIF2B4, EIF2B5, EIF2S3, EIF3A, EIF3B, EIF3C, EIF3D, EIF3E, EIF3F, EIF3G, EIF3H, EIF3I, EIF3J, EIF3K, EIF3L, EIF4A1, EIF4A3, EIF4E, EIF4E2, EIF4G1, EIF4G2, EIF4G3, EIF5, EIF5B, ELAC2, ELAVL1, ELL, ELL2, ELL3, ELOA, ELOB, ELOC, ELP1, EMD, EML2, EML3, EML4, ENY2, EPB41, EPB41L1, EPB41L5, EPPK1, EPRS1, ERBIN, ERCC5, ERF, ERH, ERI1, ERP44, ESF1, ETF1, ETV6, EXOSC10, EXOSC3, EXOSC4, EXOSC6, EXOSC8, EXPH5, FAM111B, FAM120A, FARP1, FAU, FBL, FBRS, FBXO42, FEM1B, FIP1L1, FKBP15, FKBP5, FKBP8, FLII, FMR1, FNBP1L, FNBP4, FRY, FRYL, FTH1, FTL, FTSJ3, G3BP1, G3BP2, GADD45GIP1, GANAB, GAPVD1, GATAD2A, GATAD2B, GATB, GATC, GCNT3, GEMIN5, GIGYF2, GINS3, GIT1, GMNN, GNL1, GNL2, GNL3, GOLGA2, GOLGB1, GOLIM4, GOLM2, GPALPP1, GPATCH2, GPATCH8, GPBP1L1, GPC1, GPHN, GPN1, GPS2, GRIPAP1, GRWD1, GSE1, GSN, GSPT1, GSTP1, GTF2A1, GTF2E1, GTF2E2, GTF2F1, GTF2F2, GTF3C4, GTF3C5, GTPBP1, GTPBP10, GTPBP2, GTPBP4, GYG1, GYS1, H1-0, H1-10, H1-2, H1-3, H1-4, H1-5, H2AC11, H2AC6, H2AZ1, H2BC12, H2BC14, H2BC18, H2BC5, H3C1, H4C1, HADHA, HADHB, HARS2, HAT1, HCFC1, HCN4, HDAC1, HDAC2, HDAC6, HDGF, HDGFL2, HDLBP, HEATR3, HEATR5B, HECTD1, HEXIM1, HIRIP3, HMGB1, HMGN5, HNRNPA0, HNRNPA1, HNRNPA2B1, HNRNPA3, HNRNPC, HNRNPF, HNRNPK, HNRNPL, HNRNPM, HNRNPR, HNRNPU, HNRNPUL1, HNRNPUL2, HOMEZ, HP1BP3, HRNR, HSD17B10, HSP90AA1, HSP90AB1, HSP90B1, HSPA1A, HSPA4L, HSPA5, HSPA8, HSPA9, HSPD1, HSPG2, HSPH1, HTATSF1, HUWE1, IARS1, IFFO2, IFT20, IFT57, IFT74, IFT81, IGF2BP2, IGF2BP3, IGFN1, IMPDH1, IMPDH2, INF2, ING4, INIP, IPO7, IQGAP1, IRS1, ITGB4, ITPRID2, IWS1, JADE3, JAKMIP3, JMJD6, JUP, KANK1, KANK2, KARS1, KAT7, KBTBD7, KCMF1, KDM1A, KGD4, KIF13B, KIF15, KIF21A, KIF3B, KIF5B, KLC4, KLHDC4, KLK6, KPNA1, KPNA2, KPNA3, KPNA4, KPNA6, KPNB1, KRT1, KRT17, KRT18, KRT19, KRT2, KRT20, KRT5, KRT8, KRT9, LALBA, LARP1, LARP4, LARP4B, LARP7, LARS1, LBR, LCORL, LEO1, LGALS3BP, LIMA1, LIN7C, LLPH, LMNA, LMNB1, LMO7, LMTK1, LMTK2, LONP1, LPIN2, LRBA, LRRC1, LRRC47, LRRC59, LRRFIP1, LRRFIP2, LSG1, LSM12, LSM14B, LSM2, LSM3, LSM4, LSM6, LSM7, LSM8, LTV1, LUC7L2, LYAR, MACF1, MADD, MAGED1, MAGED2, MAP3K2, MAP7, MAPRE1, MARS1, MATR3, MAX, MBD2, MBD3, MCAT, MCM2, MCM3, MCM4, MCM5, MCM6, MCM7, MDC1, MDN1, MEA1, MEAF6, MECOM, MEPCE, MEX3C, MFAP1, MIA2, MIA3, MICAL3, MIEF1, MKI67, MLEC, MLLT3, MLPH, MPHOSPH10, MRPL1, MRPL10, MRPL11, MRPL12, MRPL13, MRPL14, MRPL15, MRPL16, MRPL17, MRPL18, MRPL19, MRPL2, MRPL20, MRPL21, MRPL22, MRPL23, MRPL24, MRPL27, MRPL28, MRPL3, MRPL30, MRPL32, MRPL33, MRPL34, MRPL35, MRPL37, MRPL38, MRPL39, MRPL4, MRPL40, MRPL41, MRPL42, MRPL43, MRPL44, MRPL45, MRPL46, MRPL47, MRPL48, MRPL49, MRPL50, MRPL51, MRPL52, MRPL53, MRPL55, MRPL57, MRPL58, MRPL9, MRPS10, MRPS11, MRPS12, MRPS14, MRPS15, MRPS16, MRPS17, MRPS18A, MRPS18B, MRPS18C, MRPS2, MRPS21, MRPS22, MRPS23, MRPS25, MRPS26, MRPS27, MRPS28, MRPS30, MRPS31, MRPS33, MRPS34, MRPS35, MRPS5, MRPS6, MRPS7, MRPS9, MSH6, MTA1, MTA2, MTA3, MTDH, MTERF4, MTREX, MUC5AC, MVP, MYH10, MYH14, MYH9, MYL12B, MYL6, MYL6B, MYO18A, MYO1C, MYO1D, MYO9B, MZT2A, NABP2, NACA, NACC1, NAP1L1, NAP1L4, NARS1, NARS2, NASP, NAT10, NBN, NCAPD2, NCBP1, NCBP2, NCBP3, NCOR1, NCOR2, NDE1, NDRG3, NEDD4L, NELFE, NFKBIL1, NHP2, NIPBL, NKAPD1, NKRF, NOA1, NOB1, NOC4L, NOL4L, NOL7, NOL9, NOLC1, NOM1, NONO, NOP10, NOP14, NOP16, NOP2, NOP53, NOP58, NOPCHAP1, NPM1, NPM3, NRDC, NRP1, NSFL1C, NSUN2, NSUN4, NT5C2, NUCB1, NUCKS1, NUCLEOLIN, NUDC, NUDT21, NUFIP2, NUMA1, NUP107, NUP133, NUP43, NUP85, NUP98, OGDH, OGFR, OGT, OLA1, OSBPL3, OSBPL8, P4HA1, P4HA2, P4HB, PA2G4, PABIR2, PABPC1, PABPC4, PABPN1, PACSIN2, PAF1, PAGR1, PARD3, PARD6B, PARG, PATJ, PATL1, PAXIP1, PBXIP1, PCBP1, PCNA, PDAP1, PDCD10, PDCD4, PDE12, PDE4D, PDIA3, PDIA4, PDIA6, PDRG1, PELO, PELP1, PES1, PEX10, PEX14, PEX5, PFDN2, PFDN6, PHACTR2, PHACTR4, PHAX, PHF5A, PHRF1, PIH1D1, PLEC, PLEKHG3, PLK1, PLPBP, PML, PNISR, PNN, PNO1, POF1B, POGZ, POLE3, POLR1C, POLR1D, POLR1G, POLR2A, POLR2B, POLR2C, POLR2E, POLR2J, POLR2K, POLR2M, POLR3A, POLR3C, POLR3D, POLR3E, POLR3K, POP1, POP4, POP7, PPFIA1, PPIH, PPM1G, PPP1CA, PPP1CB, PPP1R12A, PPP1R12C, PPP1R1B, PPP1R9B, PPP2CB, PPP2R1A, PPP2R5E, PPP4C, PPP4R2, PPP4R3A, PPP4R3B, PPP6C, PPP6R1, PPP6R3, PQBP1, PRDX1, PRKAR2A, PRKCSH, PRKRA, PRKRIP1, PRMT5, PROSER2, PRP4K, PRPF3, PRPF31, PRPF38A, PRPF4, PRPF40A, PRPF6, PRPF8, PRRC2A, PRRC2B, PRRC2C, PSMA1, PSMA7, PSMB6, PSMC1, PSMC2, PSMC3, PSMC4, PSMC5, PSMC6, PSMD1, PSMD11, PSMD12, PSMD2, PSMD3, PSMD4, PSMD5, PSMD6, PSME4, PSMG1, PTCD3, PTGES3, PTMA, PTMS, PTOV1, PUF60, PURB, PWP1, PYGL, QARS1, QTRT1, QTRT2, RAB11FIP4, RAB3GAP1, RABEP1, RABL6, RACK1, RAD18, RAD21, RALGAPA1, RALY, RAN, RANBP2, RANBP3, RANBP9, RANGAP1, RAP1GAP, RARRES1, RARS1, RBBP4, RBBP7, RBM10, RBM17, RBM25, RBM33, RBM34, RBM39, RBM4, RBM42, RBM7, RBM8A, RBX1, RCC1, RCN2, RCOR3, REPIN1, REPS1, RERE, RETREG2, RETREG3, RFC2, RFC4, RFC5, RING1, RIOK1, RIOK2, RIOK3, RMDN3, RNASET2, RNF113A, RNF187, RNF220, RNH1, RNPS1, RO60, ROCK2, RPAP1, RPAP2, RPAP3, RPL10, RPL10A, RPL11, RPL12, RPL13, RPL13A, RPL14, RPL15, RPL17, RPL18, RPL18A, RPL19, RPL21, RPL22, RPL23, RPL23A, RPL24, RPL26, RPL26L1, RPL27, RPL27A, RPL28, RPL29, RPL3, RPL30, RPL31, RPL32, RPL34, RPL35, RPL35A, RPL36, RPL36A, RPL36AL, RPL37, RPL37A, RPL38, RPL39, RPL4, RPL5, RPL6, RPL7, RPL7A, RPL7L1, RPL8, RPL9, RPLP0, RPLP1, RPLP2, RPN1, RPP14, RPP25, RPP25L, RPP30, RPP38, RPS10, RPS11, RPS12, RPS13, RPS14, RPS15, RPS15A, RPS16, RPS17, RPS18, RPS19, RPS2, RPS20, RPS21, RPS23, RPS24, RPS25, RPS26, RPS27, RPS27A, RPS28, RPS29, RPS3, RPS3A, RPS4X, RPS5, RPS6, RPS7, RPS8, RPS9, RPSA, RRBP1, RRP12, RRP15, RRP9, RSL1D1, RSL24D1, RTCB, RTF1, RTN4, RUVBL1, RUVBL2, RWDD1, S100A16, S100A4, S100A6, SACK1G, SACK1H, SAE1, SAFB, SAP130, SAP30BP, SARS2, SART1, SART3, SCAF1, SCRIB, SDAD1, SDC4, SDF2, SDF2L1, SEC13, SEC16A, SEC24B, SEC61B, SEC62, SEC63, SENP3, SEPSECS, SERBP1, SET, SETD2, SETD7, SF3A1, SF3A2, SF3A3, SF3B1, SF3B2, SF3B3, SF3B4, SF3B5, SF3B6, SFN, SFPQ, SH2D3A, SH3GL1, SIN3A, SIRT1, SKIC8, SLC12A2, SLC25A11, SLC25A5, SLC4A1AP, SLC7A6OS, SLK, SLTM, SLX9, SMAD3, SMARCA2, SMARCA4, SMARCA5, SMARCAD1, SMARCB1, SMARCC1, SMARCC2, SMARCD2, SMARCE1, SMC1A, SMC3, SMN1, SNAPIN, SND1, SNRNP200, SNRNP40, SNRNP70, SNRPA, SNRPA1, SNRPB, SNRPB2, SNRPC, SNRPD1, SNRPD2, SNRPD3, SNRPE, SNRPF, SNRPG, SNTB1, SNU13, SNX5, SON, SP100, SPAG9, SPATS2L, SPECC1L, SPTAN1, SPTBN1, SPTY2D1, SQSTM1, SRP14, SRP19, SRP54, SRP68, SRP72, SRP9, SRPK1, SRRM1, SRRM2, SRRT, SRSF1, SRSF10, SRSF11, SRSF2, SRSF3, SRSF4, SRSF5, SRSF6, SRSF7, SRSF9, SS18, SSB, SSBP1, SSR4, SSRP1, STAG1, STAG2, STAU1, STAU2, STIP1, STK24, STK4, STRIP1, STRN, STRN3, STRN4, STUB1, SUB1, SUDS3, SUGT1, SUMO1, SUPT16H, SUPT4H1, SUPT5H, SUPT6H, SURF2, SURF6, SUZ12, SYNCRIP, TAF15, TAF4, TAF7, TAF8, TAOK2, TARS1, TATDN1, TBC1D4, TBL2, TCEAL1, TCOF1, TCP1, TEX264, TFAP4, TFEB, TFG, TFRC, TGM2, TGS1, THRAP3, THUMPD1, THYN1, TJP1, TJP2, TJP3, TMEM132A, TMOD3, TNIK, TNIP2, TNRC18, TOE1, TONSL, TOP1, TP53, TP53BP1, TPM1, TPM2, TPM3, TPM4, TPP2, TPR, TRA2A, TRA2B, TRIM26, TRIM28, TRIM41, TRIM44, TRIO, TRIOBP, TRIP10, TRIP4, TRMT1, TRMT10C, TRMT11, TRMT112, TRMT5, TRMU, TSPYL1, TSR1, TSSC4, TUBA1B, TUBB, TUBB2A, TUBB3, TUBB4A, TUBB4B, TUBB6, TUFM, TUT7, TXNDC5, U2SURP, UBE2I, UBE2O, UBR4, UBR5, UBTF, UBXN7, UGT1A9, UNC45A, UPF2, UPF3B, UQCRB, UQCRC1, UQCRC2, UQCRH, UQCRQ, URI1, USO1, USP10, USP15, USP21, USP39, USP47, USP7, USP9X, UTP14A, UTP23, UTP25, UTP3, UTRN, VARS1, VCF1, VCP, VIL1, VPS26A, VWA1, WAPL, WASHC2A, WASHC2C, WASHC3, WASHC4, WBP11, WDHD1, WDR13, WDR18, WDR33, WDR43, WDR5, WDR55, WDR62, WDR70, WDR77, WDR82, WIZ, WRNIP1, WTAP, WWC1, XIAP, XRCC1, XRCC4, XRCC5, XRCC6, XRN2, YARS1, YBX1, YBX3, YTHDC1, YWHAB, YWHAE, YWHAG, YWHAH, YWHAQ, YWHAZ, ZC3H18, ZC3H4, ZC3HAV1, ZCCHC8, ZFP91, ZGPAT, ZMYM2, ZNF316, ZNF326, ZNF511, ZNF593, ZNF622, ZNRD2, ZRANB2
Column: elife-110991-supp2.xlsx-Sheet4-Gene

Genes (500): AASDHPPT, ABCD1, ABCF2, ABHD11, ABHD14B, ABHD5, ACAD11, ACADVL, ACBD5, ACLY, ACO2, ACOT9, ACSF3, ACTMAP, ACY1, ADI1, ADPRS, ADSS2, AHNAK, AK1, AK3, AK4, AKR1B1, ALCAM, ALDH1A3, ALDH2, ALDOA, ALDOC, ANAPC7, ANXA4, APPL2, ARHGAP11A, ARHGAP18, ARHGAP29, ASAH1, ASS1, ATAD2, ATAD5, ATOX1, ATP13A1, ATP1B1, ATP2B1, ATXN3, AURKA, BACC1, BAZ1A, BAZ1B, BCAM, BCKDHA, BDH1, BIRC5, BLVRB, BRAT1, BSPRY, BUB1B, BZW2, CACYBP, CAD, CALB2, CAP1, CAPG, CAST, CBX2, CBX3, CCNA2, CCNB1, CCNB2, CCNY, CD109, CD55, CDC20, CDC27, CDCA7L, CDCP1, CDK1, CDKAL1, CDKN1A, CEACAM1, CENPF, CEP128, CEP131, CEP78, CHAF1A, CHAF1B, CIBAR1, CISD1, CIT, CKAP5, CLIC3, CLSPN, CLUH, COMT, COQ5, COQ8A, CPA4, CPSF3, CTNNA1, CTNNB1, CTSB, CTTN, CYP51A1, DDB2, DDHD1, DDX5, DGKA, DGLUCY, DGUOK, DHFR, DHRS3, DHRS4, DHX30, DIS3L2, DLAT, DLGAP5, DNAAF5, DNAJC7, DNMT1, DPP4, DPP7, DSG2, DUT, E2F8, ECT2, EGLN1, EHD4, EHMT1, EIF4A2, EIF5, ELAC2, ENO2, ENPP4, EPB41L1, EPS8L2, ERAP1, ERCC6L, ERGIC1, ERLEC1, ERMP1, ERP29, ESCO2, ESPL1, ESPN, ESYT2, ETHE1, FAIM, FANCA, FANCD2, FANCG, FANCI, FAR1, FASN, FASTKD3, FDFT1, FDPS, FDXR, FHL1, FIGNL1, FKBP5, FLNB, FLNC, FLYWCH2, FOXK2, FTH1, FTL, FUCA1, GAA, GAK, GALNS, GALNT12, GALNT5, GBA1, GBE1, GCC1, GCLC, GDF15, GDI1, GDPD1, GFPT1, GINS1, GINS3, GLB1, GLUD1, GM2A, GMNN, GMPS, GNS, GOLGA5, GOT2, GPI, GPX1, GRHL2, GRIPAP1, GRSF1, GSTCD, GSTT2B, GTF2I, GTSE1, H1-0, H6PD, HADHA, HADHB, HAT1, HAX1, HDHD3, HECTD1, HELLS, HEXA, HEXB, HGFAC, HIRIP3, HK2, HLA-B, HMGCS1, HSPA12A, HSPA5, HSPBP1, HYOU1, IDUA, INCENP, IRS2, ITGA2, ITGA3, ITGA6, ITGB1, ITGB4, ITPRID2, IVNS1ABP, KEAP1, KIF14, KIF20A, KIF21A, KIF22, KIF23, KIF2C, KIF4A, KIFC1, KITLG, KNL1, KPNA2, KRT15, KRT7, LAMA5, LAMB2, LAMP1, LARP4, LDHA, LDLR, LEMD2, LGALS3BP, LIG1, LMNA, LNPEP, LRATD2, LRR1, LTV1, MACROD1, MAN2B1, MAOB, MAP1A, MAP2K1, MCM10, MCM2, MCM3, MCM4, MCM5, MCM6, MCM7, MCMBP, MDC1, ME1, MEX3D, MFGE8, MGLL, MIPEP, MKI67, MKLN1, MMP14, MPI, MPP7, MRPL37, MSH2, MSH6, MSN, MTBP, MTCH2, MTPN, MTX3, MVP, MYO1E, NANS, NAPRT, NARS1, NAXD, NCAPD2, NCAPH, NCEH1, NDC80, NDRG1, NEK3, NFKB2, NIPSNAP3A, NPC1, NPEPPS, NSD3, NT5E, NTHL1, NUDT1, NUDT16L1, NUF2, NUP210, NUP93, OASL, OGDH, OPLAH, P4HA1, PAAF1, PALLD, PBK, PC, PCBD2, PCDH1, PCM1, PCYOX1, PDK1, PDLIM5, PFKL, PGK1, PGLS, PGM1, PGM2L1, PGRMC2, PHGDH, PI4K2A, PICALM, PIP4K2A, PKM, PKN3, PLBD2, PLCD3, PLCG1, PLD3, PLEC, PLIN2, PLIN3, PLK1, PLOD2, PNPLA2, POC5, POLA1, POLA2, POLD1, POLE, POLE2, POP1, PPL, PPP1R13L, PPP2R1B, PRDX5, PRIM1, PRIM2, PRKCSH, PRPSAP1, PSAP, PSMC3IP, PSME3, PTER, PTGES2, PTPRF, PURB, PYGB, PYGL, QSER1, RAB6A, RACGAP1, RAD18, RAD51AP1, RAP2B, RBL1, RBM3, RBM4, RBM47, RBP1, RC3H2, RECQL4, REEP3, RFC1, RFC2, RFC4, RFC5, RHOBTB3, RIF1, RNASET2, RNF138, RNF40, RPAP3, RRBP1, RRM1, RRM2, RRM2B, S100A14, SACK1D, SARS1, SCARB2, SCD, SEC14L2, SELENOH, SEPHS2, SERPINB1, SERPINB5, SERPINB6, SERPINB9, SERPINE2, SFN, SFXN3, SGPL1, SH3KBP1, SHCBP1, SHMT2, SHPK, SKA1, SKA3, SKP2, SLC1A3, SLC25A11, SLC25A12, SLC25A22, SLC25A29, SLC25A4, SLC39A11, SLC5A6, SLFN5, SMC2, SMC4, SNCG, SNTB1, SPATS2L, SPC25, SQOR, STAU1, STBD1, STMN1, STOM, STXBP4, SUGP2, SULT1A1, SUZ12, SYMPK, TACC3, TACSTD2, TAOK2, TBC1D10A, TCF25, TCF3, TELO2, TFB2M, TFG, THUMPD3, TIMELESS, TIPIN, TK1, TKT, TMBIM6, TMED4, TMEM106B, TMPO, TOE1, TONSL, TOP2A, TP53BP2, TP53I3, TPP1, TPX2, TRIM72, TRIP13, TSNAX, TST, TUBD1, TXNRD1, TYMP, TYMS, UBA1, UBE2O, UBE2T, UBR7, UHRF1, ULBP2, UPP1, UTP25, VAT1, VRK2, WDHD1, WDR76, WEE1, XPNPEP1, XRCC3, YIPF4, ZDHHC5, ZNF217, ZNF367, ZWINT
Column: elife-110991-supp3.xlsx-Z-score-Genes; elife-110991-supp3.xlsx-Clusters_from_Fig_4A-Gene

Paper: PMC13750796 (part 2 of 2)
